Source: Rummagene, which extracts columns of genes from supplementary tables. Genes are given as human symbols even where the study used another organism, and not in the table's order.

Genes (7): C2, C3, C4A, C5, C6, C7, C9
Column: animals-15-03586.nxml-Table_1-Characteristic

Paper: PMC12729996
